Gene lists read by software from the paper's tables and supplementary files (Rummagene). Names were converted to human gene symbols, whatever the organism studied; row order is not kept.

Genes (2431): A2M, AAGAB, AAMDC, AAMP, AAR2, AARS1, AARSD1, AASDHPPT, ABCE1, ABCF1, ABHD10, ABHD14A, ABHD14B, ABR, ABRACL, ACAA1, ACAA2, ACAT1, ACAT2, ACBD3, ACE, ACIN1, ACLY, ACO1, ACO2, ACOT13, ACOT2, ACOT7, ACP1, ACP6, ACR, ACTA2, ACTB, ACTG1, ACTL6A, ACTN1, ACTN2, ACTN3, ACTN4, ACTR10, ACTR1A, ACTR1B, ACTR2, ACTR3, ACY1, ACYP1, ADA, ADAM10, ADAM15, ADAM17, ADAM22, ADAM9, ADAMTS1, ADAMTS2, ADAMTS5, ADAMTS8, ADD1, ADGRG6, ADGRL2, ADGRL3, ADH5, ADI1, ADISSP, ADK, ADO, ADPRS, ADRM1, ADSL, ADSS2, AFDN, AGA, AGL, AGRN, AHCY, AHNAK, AHSA1, AIDA, AIF1L, AIFM1, AIMP1, AIMP2, AIP, AK1, AK2, AK3, AK6, AKAP12, AKR1A1, AKR1B1, AKR7A2, ALAD, ALCAM, ALDH18A1, ALDH1A2, ALDH2, ALDH5A1, ALDH7A1, ALDH9A1, ALDOA, ALDOB, ALDOC, ALYREF, AMPD2, AMZ2, ANKFY1, ANP32A, ANP32B, ANP32E, ANTXR1, ANXA1, ANXA2, ANXA5, ANXA7, AOC3, AP1B1, AP1G1, AP1M1, AP1M2, AP1S1, AP1S2, AP2A1, AP2A2, AP2B1, AP2M1, AP2S1, APEH, APEX1, API5, APIP, APLP1, APLP2, APMAP, APOA1, APOA4, APOB, APOC3, APOD, APOE, APP, APRT, ARCN1, ARF1, ARF3, ARF4, ARF5, ARF6, ARHGAP1, ARHGAP17, ARHGDIA, ARIH1, ARIH2, ARL2, ARL2BP, ARL3, ARMC6, ARMCX3, ARPC1A, ARPC1B, ARPC2, ARPC3, ARPC4, ARPC5, ARPC5L, ARPIN, ARPP19, ARRDC1, ARSA, ARSB, ARSK, AS3MT, ASAH1, ASF1A, ASF1B, ASNS, ASRGL1, ASS1, ATF6, ATG3, ATG4B, ATIC, ATP1A1, ATP5F1A, ATP5F1B, ATP5F1D, ATP5IF1, ATP6AP1, ATP6AP2, ATP6V1A, ATP6V1B2, ATP6V1C1, ATP6V1C2, ATP6V1D, ATP6V1E1, ATP6V1F, ATP6V1G1, ATPAF1, ATRN, ATXN10, ATXN7L3B, B2M, B3GALT6, B3GAT3, B3GNT5, B4GALNT3, B4GALT1, B4GALT3, B4GALT4, B4GALT5, B4GALT6, B4GALT7, B4GAT1, BABAM2, BAG2, BAG5, BAG6, BASP1, BAX, BCAS2, BCAT1, BCAT2, BCCIP, BCLAF1, BDH2, BID, BKGD, BLMH, BLOC1S2, BLVRA, BLVRB, BMP1, BMP2, BMP3, BMP6, BMP7, BMP8B, BOLA2, BORCS5, BPNT1, BPNT2, BROX, BSG, BTAF1, BTD, BTF3, BTF3L4, BTN2A1, BUB3, BUD31, BYSL, BZW1, BZW2, C11orf68, C12orf57, C15orf40, C19orf25, C1GALT1C1, C1QBP, C1QL1, C1QL4, C1R, C1orf50, C1orf56, C2, C2orf76, C3, C4A, C5, C6, C6orf120, C9, CA11, CA12, CA13, CA2, CAB39, CACHD1, CACYBP, CAD, CADM1, CADM4, CALD1, CALM2, CALR, CALU, CAMK1, CAND1, CANT1, CANX, CAP1, CAP2, CAPG, CAPN2, CAPNS1, CAPRIN1, CAPZA1, CAPZA2, CAPZB, CARNMT1, CARS1, CASP3, CASP7, CAST, CAT, CBFB, CBR1, CBR3, CBX1, CBX3, CBX5, CCAR2, CCDC124, CCDC126, CCDC134, CCDC25, CCDC43, CCDC50, CCN1, CCS, CCSER1, CCT2, CCT3, CCT4, CCT5, CCT6A, CCT6B, CCT7, CCT8, CD109, CD276, CD2AP, CD2BP2, CD44, CD58, CD63, CD81, CD9, CD93, CDC123, CDC34, CDC37, CDC42, CDC5L, CDH1, CDH11, CDH2, CDH20, CDH3, CDH4, CDH7, CDHR1, CDK1, CDK2, CDK3, CDK5RAP3, CDK6, CDK7, CDKN2A, CDON, CDSN, CDV3, CELSR1, CELSR2, CEP43, CETN2, CETN3, CFAP20, CFAP298, CFAP36, CFI, CFL1, CFL2, CGREF1, CHAC2, CHCHD2, CHD3, CHID1, CHLSN, CHMP1A, CHMP1B, CHMP2A, CHMP3, CHMP4A, CHMP4B, CHMP5, CHN1, CHORDC1, CHPF, CHRAC1, CHRD, CHST10, CHST11, CHST12, CHST14, CHST3, CHSY1, CHSY3, CIAO2B, CIAPIN1, CILP2, CIRBP, CKAP5, CKB, CKMT1A, CLASP1, CLEC11A, CLEC3B, CLIC1, CLIC4, CLIP1, CLN5, CLNS1A, CLPP, CLSTN1, CLSTN2, CLSTN3, CLTA, CLTB, CLTC, CLU, CLUH, CMAS, CMBL, CMPK1, CNDP2, CNN3, CNOT1, CNOT3, CNOT7, CNOT9, CNPY2, CNPY3, CNTN1, COA6, COASY, COCH, COL12A1, COL14A1, COL18A1, COL2A1, COL4A2, COL5A1, COL6A1, COL6A2, COLGALT1, COMMD1, COMMD3, COMMD4, COMMD7, COMMD8, COMMD9, COMP, COPA, COPB1, COPB2, COPE, COPG1, COPG2, COPS2, COPS3, COPS4, COPS5, COPS6, COPS7A, COPS7B, COPS8, COPZ1, CORO1A, CORO1B, CORO1C, CORO7, COTL1, COX5A, COX5B, CP, CPA4, CPD, CPE, CPNE1, CPNE3, CPNE8, CPOX, CPPED1, CPQ, CPSF1, CPSF6, CPSF7, CPVL, CREG1, CRK, CRKL, CRLF1, CRLF3, CRTAC1, CRTAP, CRYZ, CS, CSDE1, CSE1L, CSF1, CSK, CSNK1A1, CSRP1, CSRP2, CST3, CSTB, CSTF1, CSTF2, CSTF3, CTBP1, CTBS, CTNNA1, CTNNA3, CTNNB1, CTPS1, CTSA, CTSB, CTSC, CTSH, CTSL, CTSO, CTSV, CTSZ, CTTN, CUL1, CUL2, CUL3, CUL4A, CUL4B, CUL5, CUL7, CUTA, CUTC, CXCL16, CYCS, CYFIP1, CYRIA, CYRIB, CZIB, DAG1, DARS1, DBN1, DBNL, DCAF7, DCK, DCPH1, DCPS, DCTN1, DCTN2, DCTN3, DCTN4, DCTN6, DCTPP1, DCUN1D1, DCXR, DDAH1, DDAH2, DDB1, DDB2, DDI2, DDRGK1, DDT, DDTL, DDX1, DDX17, DDX19A, DDX21, DDX23, DDX39A, DDX39B, DDX3X, DDX3Y, DDX46, DDX5, DDX6, DEK, DENR, DERA, DES, DFFA, DHFR, DHPS, DHRS11, DHX15, DHX16, DHX36, DHX9, DIABLO, DIAPH1, DIP2B, DIPK2A, DIS3, DKC1, DKK3, DLD, DLST, DNAAF5, DNAJA1, DNAJA2, DNAJB1, DNAJB11, DNAJC10, DNAJC2, DNAJC8, DNAJC9, DNASE1L2, DNASE2, DNM1L, DNM2, DNMT1, DNPEP, DNPH1, DOHH, DPF2, DPH2, DPH5, DPP3, DPP9, DPY30, DPYS, DPYSL2, DPYSL3, DR1, DRAP1, DRAXIN, DRG1, DRG2, DSC2, DSG2, DSTN, DTD1, DTYMK, DUSP3, DUT, DXO, DYNC1H1, DYNC1I2, DYNC1LI1, DYNC1LI2, DYNLRB1, DYNLRB2, ECH1, ECHS1, ECI1, ECM1, ECPAS, EDARADD, EDF1, EDIL3, EEA1, EEF1A1, EEF1A2, EEF1B2, EEF1D, EEF1E1, EEF1G, EEF2, EFCAB14, EFEMP1, EFHD1, EFHD2, EFL1, EFNA1, EFNA3, EFNA5, EFNB1, EFNB2, EFTUD2, EGFLAM, EIF1, EIF1AD, EIF1AX, EIF2A, EIF2AK2, EIF2B1, EIF2B2, EIF2B3, EIF2B5, EIF2S1, EIF2S2, EIF2S3, EIF2S3B, EIF3A, EIF3B, EIF3C, EIF3D, EIF3E, EIF3F, EIF3G, EIF3H, EIF3I, EIF3J, EIF3K, EIF3L, EIF3M, EIF4A1, EIF4A2, EIF4A3, EIF4B, EIF4EBP1, EIF4G1, EIF4G3, EIF4H, EIF5, EIF5A, EIF5A2, EIF5B, EIF6, ELAC2, ELAVL1, ELOB, ELOC, ELP1, ELP3, EMD, EMG1, EMILIN2, EML4, ENAH, ENO1, ENO2, ENO3, ENOPH1, ENOSF1, ENPP1, ENPP2, ENPP4, ENSA, EPB41L2, EPB41L3, EPCAM, EPDR1, EPHA10, EPHA2, EPHA3, EPHA4, EPHA5, EPHA6, EPHA7, EPHB2, EPPK1, EPRS1, EPS15L1, ERAP1, ERAP2, ERBB4, ERO1A, ERP29, ERP44, ESD, ESYT1, ETF1, ETFA, ETFB, EXOSC2, EXOSC4, EXOSC5, EXOSC6, EXOSC7, EXOSC8, EXOSC9, EXT1, EXT2, EXTL2, EZR, F10, F5, FABP5, FADD, FAF1, FAH, FAHD1, FAHD2A, FAM107B, FAM169A, FAM171A2, FAM20B, FAM20C, FAM3A, FAM3C, FAM47E, FAM50A, FARSA, FARSB, FAS, FASN, FAT1, FAT3, FAT4, FAU, FBLN1, FBLN5, FBN1, FBN2, FBXO22, FDFT1, FDPS, FDX1, FEN1, FERMT2, FGFBP3, FGFR1, FH, FHL1, FIGNL1, FJX1, FKBP1A, FKBP2, FKBP3, FKBP4, FKBP5, FKRP, FLACC1, FLAD1, FLII, FLNA, FLNB, FLOT1, FLRT2, FLRT3, FLT1, FN1, FNTA, FOXRED2, FRAS1, FREM2, FSCN1, FSTL1, FSTL4, FTH1, FTL, FTO, FTSJ3, FUBP1, FUCA1, FUCA2, FURIN, FUS, G3BP1, G3BP2, G6PD, GAA, GABARAPL2, GALK1, GALM, GALNS, GALNT1, GALNT16, GALNT2, GALNT7, GAMT, GANAB, GAPDH, GAPVD1, GART, GAS6, GATD1, GATD3, GBA1, GBE1, GC, GCFC2, GCLC, GCN1, GCNT1, GCSH, GDF11, GDF15, GDI1, GDI2, GEMIN5, GET3, GET4, GFPT1, GFUS, GGCT, GGH, GID8, GINS1, GINS2, GINS3, GINS4, GIPC1, GLA, GLB1, GLCE, GLG1, GLIPR2, GLO1, GLOD4, GLRX, GLRX3, GLT8D1, GLUD1, GM2A, GMDS, GMFB, GMNN, GMPPA, GMPPB, GMPR2, GMPS, GNAI2, GNAI3, GNAQ, GNAS, GNB2, GNG12, GNPDA1, GNPNAT1, GNPTG, GNS, GOLIM4, GOLM1, GON7, GOT1, GOT2, GPC1, GPC3, GPC4, GPC6, GPHN, GPI, GPLD1, GPS1, GPX1, GPX3, GRB2, GRHPR, GRIPAP1, GRN, GRPEL1, GRWD1, GSK3A, GSKIP, GSN, GSPT1, GSR, GSS, GSTK1, GSTM2, GSTM3, GSTO1, GSTP1, GSTZ1, GTF2A1, GUK1, GUSB, GXYLT1, GYG1, H1-1, H1-10, H1-2, H2AC12, H2AC18, H2AC21, H2AX, H2AZ2, H2BC3, H2BC9, H3C15, H4C1, HADH, HAGH, HARS1, HAT1, HBA1, HBB, HBG1, HBS1L, HCFC1, HDAC2, HDDC2, HDDC3, HDGF, HDGFL2, HDGFL3, HDHD2, HDLBP, HEATR3, HEBP1, HEBP2, HEXA, HEXB, HGFAC, HGH1, HIBADH, HIBCH, HIF1AN, HINT1, HINT2, HK1, HK2, HK3, HKDC1, HLA-B, HLA-C, HMBS, HMCN1, HMGA1, HMGA2, HMGB1, HMGB2, HMGB3, HMGCS1, HMGN1, HMGN3, HMGN5, HNRNPA1, HNRNPA1L2, HNRNPA2B1, HNRNPA3, HNRNPAB, HNRNPC, HNRNPCL2, HNRNPCL4, HNRNPD, HNRNPF, HNRNPH2, HNRNPH3, HNRNPK, HNRNPM, HNRNPR, HNRNPU, HOOK3, HP, HPF1, HPRT1, HS1BP3, HS3ST3B1, HS3ST6, HS6ST1, HS6ST2, HSBP1, HSD17B10, HSD17B4, HSP90AA1, HSP90AB1, HSP90B1, HSPA13, HSPA1B, HSPA1L, HSPA2, HSPA4, HSPA4L, HSPA5, HSPA8, HSPA9, HSPB1, HSPBP1, HSPD1, HSPE1, HSPG2, HSPH1, HTRA1, HTRA2, HUWE1, HYI, HYOU1, HYPK, IARS1, IARS2, ICAM5, IDE, IDH1, IDH2, IDH3A, IDI1, IDS, IFT25, IFT27, IGF2BP1, IGF2BP3, IGF2R, IGFBP2, IGFBP5, IGFBP6, IGFBP7, IGFBPL1, IGL, IGLL5, IGSF8, IL1RAP, ILF2, ILF3, ILKAP, IMPA1, IMPDH1, IMPDH2, INA, INPP1, IPO11, IPO4, IPO5, IPO7, IPO8, IPO9, IQGAP1, IRGQ, ISOC1, IST1, ISYNA1, ITGAV, ITGB1, ITIH1, ITIH2, ITIH3, ITM2B, ITPA, JAM3, JMJD6, JMJD8, JPT1, JPT2, KARS1, KCTD12, KCTD5, KHDRBS1, KHSRP, KIAA0319L, KIF5A, KIF5B, KIFBP, KNG1, KNTC1, KPNA2, KPNA3, KPNA4, KPNA6, KPNB1, KTN1, KYAT1, KYAT3, L3HYPDH, LACTB2, LAMA1, LAMA2, LAMA3, LAMA4, LAMA5, LAMB1, LAMB2, LAMB4, LAMC1, LAMP1, LAMP2, LAMTOR3, LANCL1, LANCL2, LAP3, LARP7, LARS1, LASP1, LCMT1, LCP1, LDHA, LDHB, LFNG, LGALS1, LGALS3BP, LGALSL, LGMN, LIMS1, LIN7B, LIN7C, LIPA, LIPG, LLGL1, LMAN1, LMAN2, LMCD1, LMNA, LMNB1, LMNB2, LOXL2, LRG1, LRP1, LRP11, LRP2, LRP5, LRRC47, LRRC59, LRRFIP1, LSM1, LSM12, LSM2, LSM3, LSM4, LSM6, LSM8, LSR, LTA4H, LTBP1, LTBP3, LTBP4, LTF, LTV1, LUC7L, LUC7L2, LUC7L3, LUM, LYAR, LYPLA1, LYPLA2, LYPLAL1, LYZ, LZIC, LZTFL1, M6PR, MACROH2A1, MACROH2A2, MAD2L1, MAEA, MAGED2, MAGOH, MAN1A1, MAN1B1, MAN2A1, MAN2A2, MAN2B1, MAN2B2, MANBA, MANEA, MANEAL, MANSC1, MAP1A, MAP1B, MAP2K1, MAP2K2, MAP4, MAP7D1, MAPDA, MAPK1, MAPK10, MAPK12, MAPK14, MAPK8IP3, MAPRE1, MAPRE2, MAPRE3, MARCKS, MARCKSL1, MAT2A, MAT2B, MATN2, MATN3, MATR3, MAX, MBTPS1, MCAM, MCFD2, MCM2, MCM3, MCM4, MCM5, MCM6, MCM7, MCMBP, MCTS1, MDC1, MDH1, MDH2, ME1, ME2, MEA1, MED18, MED20, MEGF8, MESD, MET, METAP2, METRN, METRNL, MFGE8, MGAM, MGAT1, MGAT2, MGAT4B, MGAT5, MIA3, MICA, MICB, MIEN1, MIF, MIF4GD, MINDY3, MINK1, MINPP1, MITD1, MIX23, MKI67, MLEC, MMP10, MMP2, MMP3, MMS19, MOB1B, MOB4, MOCS2, MON2, MORF4L2, MOV10, MOXD1, MPG, MPI, MPST, MRC2, MRGBP, MRI1, MRPL12, MRRF, MRTO4, MSH2, MSH6, MSN, MSRA, MTAP, MTHFD1, MTHFD2, MTHFS, MTPN, MTREX, MVB12A, MVB12B, MVD, MYBBP1A, MYCBP, MYDGF, MYG1, MYH10, MYH9, MYL12A, MYL6, MYL6B, NAA10, NAA15, NAA20, NAA25, NAA40, NAA50, NAAA, NACA, NAE1, NAGA, NAGK, NAGLU, NAMPT, NANP, NANS, NAP1L1, NAP1L4, NAPA, NAPG, NAPRT, NARS1, NASP, NAXE, NCAM1, NCAPD2, NCAPG, NCBP1, NCKAP1, NCOA4, NCR3LG1, NCS1, NCSTN, NDST1, NDUFS3, NDUFS6, NDUFV2, NECAP2, NECTIN2, NEDD4, NEDD4L, NELFB, NELL2, NEO1, NEU1, NHERF1, NHLRC2, NHP2, NICOL1, NID1, NID2, NIF3L1, NIPSNAP2, NIPSNAP3A, NIT1, NIT2, NLE1, NLGN2, NLN, NME1, NME2, NME3, NMT1, NOMO1, NOMO3, NONO, NOP2, NOTCH2, NPC2, NPDC1, NPEPPS, NPLOC4, NPM1, NPM3, NPNT, NPTX1, NPTX2, NPTXR, NQO2, NR2C2AP, NRAS, NRCAM, NRDC, NRN1, NRP1, NRP2, NSF, NSFL1C, NSMCE1, NSUN2, NT5C, NT5DC1, NTMT1, NTN1, NUBP2, NUCB1, NUCB2, NUCKS1, NUCLEOLIN, NUDC, NUDCD2, NUDCD3, NUDT1, NUDT16, NUDT16L1, NUDT2, NUDT21, NUDT3, NUDT4, NUDT5, NUDT9, NUMA1, NUP43, NUP93, NUTF2, NXN, OAF, OAT, OCLN, OGA, OGFR, OGT, OIP5, OLA1, OLFM1, OLFM2, OS9, OSBPL1A, OSMR, OSTF1, OTUB1, OTUD6B, OTULIN, OVCA2, OXCT1, P3H1, P4HB, PA2G4, PAAF1, PABPC1, PABPC4, PABPN1, PAFAH1B1, PAFAH1B2, PAFAH1B3, PAICS, PAIP1, PAIP2, PAM, PAPLN, PAPOLA, PARK7, PARP1, PARVA, PAWR, PAXX, PBDC1, PBK, PCBD1, PCBP1, PCBP2, PCDH17, PCDH7, PCDH9, PCDHB2, PCDHB8, PCDHGA11, PCDHGC3, PCMT1, PCNA, PCNP, PCOLCE, PCOLCE2, PCSK1, PCSK1N, PCSK2, PCSK5, PCSK6, PCSK9, PCYT1A, PCYT1B, PCYT2, PDAP1, PDCD10, PDCD4, PDCD5, PDCD6IP, PDCL, PDCL3, PDE6D, PDGFA, PDGFC, PDGFD, PDGFRL, PDIA3, PDIA4, PDIA6, PDLIM1, PDRG1, PDS5A, PDXK, PDXP, PDZD11, PEA15, PEBP1, PEF1, PEG10, PELO, PEPD, PFAS, PFDN1, PFDN2, PFDN4, PFDN5, PFDN6, PFKL, PFKP, PFN1, PFN2, PGAM1, PGD, PGGT1B, PGK1, PGLS, PGLYRP2, PGM1, PGM2, PGM3, PGP, PGRMC1, PHAX, PHGDH, PHKG2, PHPT1, PIN1, PIN4, PIP, PIP4K2C, PIR, PITHD1, PITPNA, PITPNB, PKM, PLA2G15, PLAT, PLBD2, PLCG1, PLD3, PLIN3, PLOD1, PLOD2, PLOD3, PLP2, PLPBP, PLS1, PLS3, PLTP, PLXDC2, PLXNB2, PMF1, PMM1, PMPCB, PMVK, PNMA2, PNN, PNP, POFUT1, POLDIP2, POLE3, POLR1C, POLR2C, POLR2D, POLR2E, POLR2G, POLR2H, POLR2I, POLR2M, PON2, POP1, POP7, PPA1, PPAT, PPCDC, PPIA, PPIB, PPIC, PPID, PPIE, PPIF, PPIH, PPIL1, PPIL3, PPIL4, PPM1A, PPM1B, PPM1F, PPM1G, PPM1L, PPME1, PPP1CA, PPP1CB, PPP1CC, PPP1R11, PPP1R14B, PPP1R2, PPP1R7, PPP2CA, PPP2R1A, PPP2R1B, PPP2R2A, PPP2R5D, PPP3CA, PPP3CB, PPP3CC, PPP3R1, PPP4C, PPP4R1, PPP4R3A, PPP5C, PPP6C, PPT1, PPT2, PRCP, PRDX1, PRDX2, PRDX3, PRDX4, PRDX5, PRDX6, PREP, PRG4, PRIM1, PRIM2, PRKACA, PRKACB, PRKAG1, PRKAR1A, PRKAR2A, PRKAR2B, PRKCI, PRKCSH, PRKDC, PRMT1, PRMT5, PRMT6, PROCR, PROS1, PRP4K, PRPF19, PRPF8, PRPH, PRPS2, PRPSAP1, PRPSAP2, PRRC2A, PRSS2, PRSS23, PRSS3, PRSS35, PSAP, PSAT1, PSIP1, PSMA1, PSMA2, PSMA3, PSMA4, PSMA5, PSMA6, PSMA7, PSMA8, PSMB1, PSMB2, PSMB3, PSMB4, PSMB5, PSMB6, PSMB7, PSMC1, PSMC2, PSMC3, PSMC4, PSMC5, PSMC6, PSMD1, PSMD10, PSMD11, PSMD12, PSMD13, PSMD14, PSMD2, PSMD3, PSMD4, PSMD6, PSMD7, PSMD8, PSMD9, PSME1, PSME2, PSME3, PSME3IP1, PSMF1, PSMG1, PSMG2, PSMG3, PSMG4, PSPH, PTBP1, PTGES3, PTGFRN, PTGR1, PTK7, PTMA, PTMS, PTPA, PTPN11, PTPRD, PTPRF, PTPRG, PTPRJ, PTPRK, PTPRS, PTPRU, PTRHD1, PUF60, PURA, PURB, PUS1, PUS7, PVR, PWP2, PXDN, PYGB, PYGL, PYM1, QDPR, QNG1, QPCT, QPCTL, QSOX1, QSOX2, QTRT1, RAB10, RAB11B, RAB14, RAB18, RAB1A, RAB23, RAB2A, RAB2B, RAB35, RAB4A, RAB4B, RAB5B, RAB5C, RAB6A, RAB7A, RAB8A, RABEP1, RABEPK, RABGGTA, RABIF, RAC1, RACK1, RAD1, RAD23A, RAD23B, RAD50, RAE1, RALA, RALB, RALY, RAN, RANBP1, RANBP3, RANGAP1, RANGRF, RAP1A, RAP2B, RAP2C, RARS1, RBBP4, RBBP7, RBBP9, RBM12, RBM17, RBM8A, RBMX, RBP4, RCC1, RCC2, RCCD1, RCN1, RCN2, RDX, RECQL, REEP6, REXO2, RGS10, RIDA, RIMOC1, RING1, RMDN3, RNASET2, RNH1, RNMT, RNPEP, RO60, ROBO1, ROCK1, RP2, RPA1, RPA2, RPA3, RPAP3, RPIA, RPL10, RPL10A, RPL11, RPL12, RPL13, RPL14, RPL15, RPL17, RPL18, RPL19, RPL21, RPL22, RPL23, RPL23A, RPL24, RPL26L1, RPL27, RPL27A, RPL28, RPL29, RPL3, RPL30, RPL31, RPL32, RPL34, RPL35, RPL35A, RPL36, RPL38, RPL4, RPL5, RPL6, RPL7, RPL7A, RPL8, RPL9, RPLP0, RPLP1, RPLP2, RPN1, RPN2, RPP25L, RPP30, RPRD1A, RPRD1B, RPS10, RPS11, RPS12, RPS13, RPS14, RPS15, RPS15A, RPS16, RPS17, RPS18, RPS19, RPS2, RPS20, RPS21, RPS23, RPS24, RPS25, RPS26, RPS27, RPS28, RPS29, RPS3, RPS3A, RPS4X, RPS4Y1, RPS4Y2, RPS5, RPS6, RPS7, RPS8, RPS9, RPSA, RRAGC, RRAS2, RRM1, RRM2, RRM2B, RSF1, RSL24D1, RSU1, RTCA, RTCB, RTF2, RTN4, RTN4R, RTRAF, RUVBL1, RUVBL2, RWDD1, S100A11, SAAL1, SAE1, SAFB, SAFB2, SAP18, SARNP, SBDS, SBSN, SCAF4, SCFD1, SCG3, SCLY, SCOC, SCP2, SCPEP1, SCRN1, SCRN3, SDC1, SDC2, SDC4, SDCBP, SDF2L1, SDF4, SDHA, SDK1, SDSL, SEC13, SEC22B, SEC23A, SEC23B, SEC23IP, SEC24C, SEC31A, SEH1L, SELENBP1, SELENOF, SELENOP, SEMA3A, SEMA3C, SEMA3D, SEMA3E, SEMA4C, SEMA6A, SEMA6D, SEMA7A, SENP8, SEPHS1, SERBP1, SERPINA7, SERPINB1, SERPINB6, SERPINB8, SERPINB9, SERPINC1, SERPINE2, SERPING1, SERPINH1, SERPINI1, SESN2, SET, SETD7, SEZ6L2, SF1, SF3A1, SF3A2, SF3A3, SF3B1, SF3B2, SF3B3, SF3B4, SF3B6, SFN, SFPQ, SGCE, SGSH, SGTA, SGTB, SH3BGRL, SH3BGRL2, SH3BGRL3, SHMT1, SHMT2, SHPK, SIAE, SIL1, SKIC2, SKIC3, SKIC8, SKP1, SLC12A2, SLC16A1, SLC1A5, SLC38A10, SLC39A10, SLC3A2, SLC44A2, SLIT2, SMAP1, SMARCC2, SMARCE1, SMC1A, SMC2, SMC3, SMC4, SMCHD1, SMNDC1, SMOC1, SMPD1, SMPDL3A, SMPDL3B, SMS, SMU1, SMYD5, SNAP23, SNAP91, SNAPIN, SND1, SNRNP200, SNRNP70, SNRPA, SNRPA1, SNRPB, SNRPB2, SNRPD1, SNRPD2, SNRPD3, SNRPE, SNRPF, SNU13, SNW1, SNX1, SNX12, SNX2, SNX3, SNX5, SNX6, SNX9, SOD1, SOD2, SORD, SORT1, SPAG7, SPAG9, SPARC, SPART, SPC24, SPC25, SPEN, SPIN1, SPR, SPRYD4, SPTAN1, SPTB, SPTBN1, SPTBN2, SRA1, SRI, SRM, SRP14, SRP19, SRP68, SRP9, SRPK1, SRPX, SRRM1, SRRM2, SRRT, SRSF1, SRSF10, SRSF11, SRSF12, SRSF2, SRSF3, SRSF5, SRSF6, SRSF7, SRSF8, SRSF9, SSB, SSBP1, SSRP1, ST13, ST3GAL2, ST3GAL4, STAG2, STAT1, STAT3, STAU1, STC1, STC2, STEEP1, STIP1, STK24, STK25, STK3, STMN1, STMN2, STMN4, STRAP, STUB1, STX12, STX7, SUB1, SUGT1, SULT1A2, SULT1A4, SUMF2, SUMO1, SUMO2, SUMO3, SUPT16H, SUPT5H, SVEP1, SWAP70, SYMPK, SYNCRIP, SYNGR2, TAB1, TAGLN2, TAGLN3, TALDO1, TARDBP, TARS1, TARS3, TATDN3, TAX1BP3, TBC1D13, TBCA, TBCB, TBCD, TBCE, TBR1, TCEA1, TCEAL2, TCOF1, TCP1, TDP2, TERF2IP, TES, TF, TFG, TFPI, TFRC, TGFB1, TGFB2, TGFBR3, THBS1, THBS2, THOC3, THOC6, THOP1, THUMPD1, TIGAR, TIMCC, TIMM13, TIMM8A, TIMP1, TIMP2, TIMP3, TIPRL, TJP1, TJP2, TKT, TLN1, TLN2, TMA7, TMED4, TMEM132A, TMEM132E, TMOD3, TMPO, TNC, TNPO1, TNPO3, TOM1, TOMM22, TOP2B, TOR1AIP1, TOR1B, TP53I3, TPD52, TPD52L1, TPD52L2, TPI1, TPM1, TPM2, TPM3, TPM4, TPMT, TPP1, TPP2, TPR, TPST1, TPT1, TRA2A, TRA2B, TRAP1, TRAPPC2L, TRAPPC3, TRAPPC4, TRIM25, TRIM28, TRIP10, TRIP13, TRIR, TRMT11, TRMT112, TRMT61A, TRNT1, TSG101, TSKU, TSLIG1, TSN, TSNAX, TSPAN14, TSPAN3, TSPAN6, TSPYL2, TTC1, TTC13, TTC38, TTC4, TTLL12, TTYH3, TUBA1B, TUBA1C, TUBA3C, TUBA4A, TUBAL3, TUBB, TUBB2A, TUBB2B, TUBB3, TUBB4A, TUBB4B, TUBB6, TUBG1, TUFM, TWF1, TWF2, TWSG1, TXLNA, TXLNG, TXN, TXN2, TXNDC12, TXNDC16, TXNDC17, TXNDC5, TXNDC9, TXNL1, TXNRD1, TYMS, U2AF2, UBA1, UBA2, UBA3, UBA52, UBA6, UBAC2, UBE2C, UBE2D2, UBE2G1, UBE2G2, UBE2H, UBE2I, UBE2K, UBE2L3, UBE2M, UBE2N, UBE2NL, UBE2O, UBE2Q2, UBE2R2, UBE2S, UBE2T, UBE2V1, UBE2V2, UBE3A, UBE4B, UBFD1, UBL4A, UBLCP1, UBQLN1, UBQLN2, UBQLN4, UBR4, UBXN1, UBXN7, UCHL1, UCHL3, UCHL5, UCK2, UFC1, UFD1, UFL1, UFM1, UGGT1, UGP2, ULBP2, ULBP3, UMPS, UNC119B, UNC45A, UNC5C, UROD, USO1, USP10, USP11, USP14, USP39, USP5, USP7, USP9X, UTRN, UXS1, VAMP2, VAMP3, VAMP7, VAPA, VAPB, VARS1, VASN, VASP, VAT1, VAV2, VBP1, VCAN, VCL, VCP, VEGFA, VIM, VPS26A, VPS26B, VPS28, VPS29, VPS35, VPS36, VPS37B, VPS37C, VPS4B, VPS51, VTA1, VTN, VWA1, WARS1, WASF2, WASHC2C, WDFY1, WDR1, WDR12, WDR18, WDR4, WDR41, WDR44, WDR45B, WDR5, WDR73, WDR77, WDR82, WIF1, WTAP, XPNPEP1, XPO1, XPO5, XPO7, XPOT, XRCC4, XRCC5, XRCC6, XXYLT1, XYLT1, XYLT2, YARS1, YBX1, YBX3, YKT6, YPEL5, YWHAB, YWHAE, YWHAG, YWHAH, YWHAQ, YWHAZ, ZEB1, ZFAND6, ZPR1, ZW10, ZYX
Column: 41467_2022_33025_MOESM6_ESM.xlsx-Filtered-Gene_Symbol
Caption: using Prism (GraphPad). Statistical analysis was performed with the two-tailed unpaired t-test (Figs. 2j–k; **3**)  Supplementary Data 3

Genes (175): ADK, AGA, AKAP12, ALDOB, ALYREF, AP1B1, APEH, APLP1, ARF6, ARPIN, ARSA, ARSK, ATP1A1, ATP6V1D, ATP6V1G1, B4GALT4, B4GALT5, BAG6, BLOC1S2, BROX, C1QBP, C2orf76, C3, C4A, CAPN2, CARS1, CASP3, CCDC43, CD2BP2, CDSN, CHMP1A, CILP2, CLASP1, CLN5, COL2A1, CPQ, CREG1, CTSA, CTSB, CTSC, CTSH, CTSL, CTSV, CUL1, CUL4B, DDX1, DHX15, DIS3, DKC1, DNASE2, DPP3, DPP9, DYNC1I2, EFHD2, EFNA5, EFTUD2, EIF4G3, EIF5B, ELAVL1, EPDR1, EPHA2, EXOSC6, FKBP2, FLNA, FUS, GAA, GBA1, GCNT1, GGH, GLB1, GNPTG, GNS, GON7, GPC1, GPC4, GPC6, GPX1, GRN, GUSB, H1-10, HCFC1, HEXA, HEXB, HIBADH, HSPA13, IDE, IDS, IGLL5, IPO9, ITIH1, KIFBP, LGMN, LIPA, LTBP4, LTV1, MAN2B1, MAN2B2, MANBA, MAP4, MAPK8IP3, MATN2, MCFD2, MGAT4B, MRTO4, MTAP, NAA15, NAGLU, NANS, NCBP1, NCSTN, NEU1, NLN, NPC2, OCLN, PDCD5, PGLYRP2, PLAT, PLBD2, PLCG1, PLOD1, PLOD2, PPP4R3A, PRCP, PRKDC, PRPF19, PRPH, PSAP, PSMA1, PSMD4, PSME3, PTBP1, RAD23B, RNASET2, RPA2, RPL13, RPL35, RPL7A, RPLP0, RPN1, RPS3A, RSL24D1, SAFB2, SCPEP1, SEC23B, SF1, SF3B2, SGSH, SIAE, SKIC2, SKIC3, SLC16A1, SLC1A5, SLIT2, SNRNP200, SNRPD1, SPTAN1, SPTBN1, SPTBN2, SSRP1, STEEP1, SUPT16H, TATDN3, TFG, TIMM8A, TLN1, TOR1B, TPP1, TPP2, TPR, TSPYL2, UBE2G2, UCK2, VPS35, WDR44, XRCC5
Column: 41467_2022_33025_MOESM6_ESM.xlsx-Positive_negative-Gene_Symbol; 41467_2022_33025_MOESM6_ESM.xlsx-Sheet10-Unnamed_0
Caption: using Prism (GraphPad). Statistical analysis was performed with the two-tailed unpaired t-test (Figs. 2j–k; **3**)  Supplementary Data 3

Genes (39): AGA, ARSK, C3, CLN5, CPQ, CREG1, CTSA, CTSB, CTSC, CTSH, CTSL, CTSV, DNASE2, EPDR1, GAA, GBA1, GGH, GLB1, GNS, GRN, GUSB, HEXA, HEXB, IDS, LGMN, LIPA, MAN2B1, MAN2B2, MANBA, NAGLU, NEU1, NPC2, PLBD2, PRCP, PSAP, RNASET2, SGSH, SIAE, TPP1
Column: 41467_2022_33025_MOESM6_ESM.xlsx-Sheet10-Unnamed_4
Caption: using Prism (GraphPad). Statistical analysis was performed with the two-tailed unpaired t-test (Figs. 2j–k; **3**)  Supplementary Data 3

Paper: PMC9468337 (part 5 of 5)
